Source: Rummagene, which extracts columns of genes from supplementary tables. Genes are given as human symbols even where the study used another organism, and not in the table's order.

Genes (6): ABCB1, ABCC1, BCL2, CD44, MCL1, STAT3
Column: ijbsv21p5874s1.pdf-4-Unnamed_0

Paper: PMC12509916
